Paper: PMC13577917
Source: Rummagene, which extracts columns of genes from supplementary tables. Genes are given as human symbols even where the study used another organism, and not in the table's order.

Column: 41591_2026_4533_MOESM1_ESM.pdf-1-Antigen
Genes (7): CD14, CD19, CD4, CD8A, FCGR3B, NCAM1, PTPRC
